Gene lists read by software from the paper's tables and supplementary files (Rummagene). Names were converted to human gene symbols, whatever the organism studied; row order is not kept.

Genes (7): GAPDH, S1PR1, S1PR2, S1PR3, S1PR4, S1PR5, TF
Column: fimmu-10-00237.nxml--Gene
Caption: 2−ΔΔCT. β-actin and GAPDH were used as endogenous controls. Primers used are listed in **Table 1**  Sequences of PCR primers usedSphK1SphK2S1PR1S1PR2S1PR3S1PR4S1PR5PAR1TFβ-actinGAPDH

Paper: PMC6413724
